Paper: PMC12718737
Source: Rummagene, which extracts columns of genes from supplementary tables. Genes are given as human symbols even where the study used another organism, and not in the table's order.

Column: ca9-88-343.nxml-Table_4-Author_year
Genes (7): TM6SF2, HFE, PBX4, LEPR, HSD17B13, SUGP1, GCKR
